Paper: PMC5133406
Gene lists read by software from the paper's tables and supplementary files (Rummagene). Names were converted to human gene symbols, whatever the organism studied; row order is not kept.

Column: lupus-2016-000159suppl_Table.xls-Supplementary_Table_1-geneSymbol
Genes (64): RSAD2, OAS3, CMPK2, USP18, JCHAIN, IFI6, HES4, TMEM123, TMEM154, FCER1G, IFI44L, LCN2, IFI44, OASL, IFIT5, ANKRD22, EIF2AK2, DHX58, HK3, TXNDC5, FCGR1A, RNASE6, IFIT2, SAMD9, MX1, TSPO, ZDHHC19, GYG1, GPR84, ZBP1, DDX60, MCEMP1, OAS2, RTP4, PGLYRP1, IFIT1, LY6E, HERC6, CD177, HERC5, PARP12, IGLL1, ISG15, SIGLEC14, IFIT3, MT1A, MMP8, LTA4H, OAS1, DYSF, IFIH1, CST7, MX2, OTOF, LILRA3, IRF7, SPATS2L, HELZ2, UPP1, SEC11C, MZB1, XAF1, JUP, HSH2D

Column: lupus-2016-000159.nxml--Gene_symbol
Caption: testing correction yielded eight genes that differentiated the SLE flare and SLE infection groups (**table 3**)  Genes distinguishing SLE flare from SLE infection; results of differential expression analysis following Benjami-Hochberg multiple testing comparisonIFIT1OTOFFli-1PRKAG2CNOT8MYL5CXorf21IFI44L
Genes (7): IFI44L, CNOT8, OTOF, IFIT1, TASL, MYL5, PRKAG2
